Paper: PMC12372591
Gene lists read by software from the paper's tables and supplementary files (Rummagene). Names were converted to human gene symbols, whatever the organism studied; row order is not kept.

Column: fchem-13-1555449.nxml-TABLE_3-Runs
Genes (10): ATP5PF, F10, F11, F12, F2, F3, F5, F7, F8, F9
